Paper: PMC6512331
Source: Rummagene, which extracts columns of genes from supplementary tables. Genes are given as human symbols even where the study used another organism, and not in the table's order.

Column: v1.xml-Table_1A-Target
Genes (18): CCR6, CCR7, CD14, CD163, CD19, CD24, CD27, CD28, CD38, CD4, CD44, FCGR1A, FCGR3B, IL7R, KLRB1, NCAM1, NCR1, PTPRC

Column: v1.xml-Table_2-Target
Genes (24): B3GAT1, CD14, CD19, CD27, CD33, CD38, CD4, CD58, CD69, CD86, CEACAM8, CXCR4, FCGR1A, FCGR3B, ICAM1, IL3RA, IL7R, ITGAE, KLRB1, LOC102723407, MRC1, NCAM1, PTPRC, THBD
